Paper: PMC11744296
Gene lists read by software from the paper's tables and supplementary files (Rummagene). Names were converted to human gene symbols, whatever the organism studied; row order is not kept.

Column: BRB3-15-e70283-s001.docx-0-Genesymble
Genes (62): ISCU, HINT2, HOGA1, MUL1, PC, MICU1, PDK1, SCO1, NDUFB8, ATP5F1B, NAGS, LONP1, MRPL33, CA5A, HMGCS2, MRPL58, AIFM1, NDUFB11, ETHE1, STAR, MRRF, MTF1, MRPL34, NDUFS4, FARS2, SLC25A18, LRPPRC, DNAJC19, NUDT9, MLYCD, MRPL52, NDUFV2, SOD2, COX8A, TRUB1, MRPL14, GLRX2, MRPL32, SIRT5, DLD, GATD3, GRPEL1, MCEE, SLC9B2, DIABLO, HTRA2, C1QBP, COX5B, PDK2, NUDT8, COX7A1, MTPAP, CHCHD10, SARS2, TMEM70, REXO2, COX4I2, COA3, NFU1, MICU3, SDHAF2, CCDC90B
